Paper: PMC3526268
Source: Rummagene, which extracts columns of genes from supplementary tables. Genes are given as human symbols even where the study used another organism, and not in the table's order.

Column: gks957.nxml--TFs
Caption: for de-DMRs (fold enrichment = 10.94; Fisher’s exact test P < 2.2 × 10−16, **Table 1**)  Fold enrichment of DMRs for TF binding sites derived from ENCODE ChIP-Seq dataEBF1BCL11ABATFPAX5MEF2AIRF4TCF12PU.1p300c-JunCEBPBTAF1GABPSin3AkHEY1IRF1Pol2E2F1E2F6HMGN3CCNT2E2F4
Genes (19): EP300, E2F4, IRF1, PAX5, TCF12, BATF, TAF1, JUN, BCL11A, SPI1, EBF1, CEBPB, E2F6, IRF4, CCNT2, E2F1, HEY1, MEF2A, HMGN3
